Paper: PMC11938676
Gene lists read by software from the paper's tables and supplementary files (Rummagene). Names were converted to human gene symbols, whatever the organism studied; row order is not kept.

Column: 13073_2025_1454_MOESM3_ESM.pdf-0-Unnamed_0
Genes (26): STARD7, ATXN2, SAMD12, NOP56, JPH3, GIPC1, DAB1, ATXN3, COMP, RILPL1, DIP2B, RAPGEF2, HTT, PPP2R2B, ATXN1, MARCHF6, CNBP, ATXN10, ATXN7, DMPK, BEAN1, ATN1, LRP12, TCF4, CACNA1A, PRNP

Column: 13073_2025_1454_MOESM3_ESM.pdf-6-Gene_AD
Genes (13): CNBP, HTT, HOXD13, ATXN2, ATXN1, GIPC1, TCF4, COMP, PABPN1, PRNP, DMPK, CACNA1A, JPH3

Column: 13073_2025_1454_MOESM3_ESM.pdf-8-FXN
Genes (9): JPH3, ATXN2, CACNA1A, ATN1, ATXN3, DMPK, ATXN7, ATXN1, HTT
